Paper: PMC5415376
Gene lists read by software from the paper's tables and supplementary files (Rummagene). Names were converted to human gene symbols, whatever the organism studied; row order is not kept.

Column: v1.xml-Table_1-Gene_Symbol
Genes (32): BPGM, CS, DLST, ENO1, ENO2, FBP1, G6PC3, G6PD, GBE1, GPI, GSK3A, HK2, IDH1, MDH2, PCK1, PCK2, PDK1, PDK3, PDK4, PDP2, PDPR, PGAM2, PGM2, PHKG2, PRPS1, PRPS2, RPIA, SDHB, SUCLA2, TALDO1, TPI1, UGP2
